Paper: PMC9457163
Gene lists read by software from the paper's tables and supplementary files (Rummagene). Names were converted to human gene symbols, whatever the organism studied; row order is not kept.

Column: pnas.2205470119.sd05.xlsx-Insertion-Abs-Insertion-containing_Abs
Genes (19): AXIN1, CCDC107, CFAP410, CFI, CSNK1D, HNRNPUL1, ILRUN, KDM2B, MED27, MT-CYB, MTA1, PNPLA7, QSOX2, SBNO2, SLC39A9, SNTG2, TLL1, WBP1L, ZNF335

Column: pnas.2205470119.sd02.xlsx-table_s2_020620-Gene_id_s
Genes (525): ABCA1, ABHD17B, ABR, ABTB2, ACSF3, ACTG1, ACYP2, ADAM10, ADD1, ADGB, ADGRG1, AFF1, AFF3, AFG1L, AFG3L2, AGBL4, AGK, AHDC1, AKT1, ALOX5AP, ANKRD11, ANKRD24, ANKRD34A, ANO10, ANO2, AOAH, APLP1, APOBEC3F, ARHGAP22, ARHGDIB, ARHGEF1, ARHGEF2, ARHGEF26, ARHGEF39, ARHGEF7, ARID1B, ARPP21, ARRB2, ASIC2, ATG4B, ATP13A1, ATP6V1B2, ATXN7, AUTS2, AXIN1, AZIN1, BCKDHB, BCOR, BEND3, BHLHE40, BICD1, BIK, BIRC3, BLTP2, BRD9, BRF1, C14orf93, C1QTNF6, C1orf162, C5orf52, C9orf78, CAMK2B, CAPZA2, CBFA2T3, CCDC107, CCND3, CCNG2, CD2AP, CD34, CDC37L1, CDH11, CDH23, CELF4, CERK, CERS2, CFAP410, CFAP92, CHLSN, CHST11, CHST15, CLEC4G, CLMB, CMSS1, CMTM7, CMTM8, CNN1, CNTNAP5, CNTRL, COL5A1, COPS7A, CORO1B, COX6B1, CPNE2, CPNE4, CRTC2, CRTC3, CSNK1D, CTBP1, CTBP2, CTDP1, CTIF, CTNNBIP1, CTSB, CUL4A, CUX1, CYGB, DAZAP1, DBNL, DCLK2, DDR2, DDX54, DEFB124, DENND1B, DERL2, DHTKD1, DIPK1B, DIS3L, DLG1, DNAJC2, DNASE1L2, DPY30, DRG1, DTX4, EBF1, EFS, ELFN2, ELMO1, EMG1, EPB41L5, ERC1, ERG, ERGIC1, ERICH6B, ERN1, ESYT1, EXD1, EXOC6, EXOSC7, FAF1, FAM120A, FAM193A, FANCA, FARP2, FARS2, FBN1, FBRSL1, FGFRL1, FHIT, FHL2, FKBP5, FLII, FMNL1, FNDC3B, FOXO1, FOXO3, FPGS, FRMD8, FSBP, FSIP1, FSTL5, FYN, GAB1, GAB2, GAK, GALNT18, GBF1, GCNT1, GLCCI1, GMEB2, GNB1, GNG7, GPC6, GPHN, GPR132, GPR161, GPR68, GRAMD4, GRK5, HAUS2, HBS1L, HDAC7, HECW2, HERC4, HHAT, HIPK3, HIVEP3, HK1, HLA-C, HLA-DQA1, HLA-DRA, HNRNPUL1, HPS4, HRH3, HS3ST3B1, HS3ST4, HSP90B1, IGHMBP2, IL27RA, ILRUN, INO80, INPP5A, INTS12, INTS3, IP6K1, IPO7, IQCJ-SCHIP1, IQGAP2, IQSEC1, IRF8, ITGAL, ITK, ITPR3, JUND, KANSL1L, KCNJ1, KCTD20, KDM2B, KDM4C, KIAA0040, KIAA0825, KIAA1671, KIF11, KIF13A, KIF6, KIFAP3, KLHL29, KLRD1, KMT2C, KREMEN1, KSR2, LAIR1, LAPTM5, LARGE1, LDLRAD4, LENG8, LGR6, LHFPL6, LHPP, LIMK2, LMF1, LPCAT1, LRRC45, LRRC75A, LRRFIP1, LRRIQ4, LUC7L, LYL1, MAD1L1, MAP2K2, MAP4K4, MAP7D1, MAPK14, MAPK8, MAPK8IP1, MAPKAPK2, MAPRE2, MAST3, MATCAP2, MCM2, MCU, MED12L, MED15, MED27, MEF2C, MELTF, METRNL, MEX3B, MEX3C, MIDEAS, MIGA2, MOV10, MPRIP, MRO, MRPL48, MS4A1, MSN, MT-ATP6, MT-CO1, MT-CO2, MT-CO3, MT-CYB, MT-ND1, MT-ND2, MT-ND3, MT-ND4, MT-ND5, MT-ND6, MTA1, MTBP, MTG2, MTHFD1, MYB, MYBPC2, MYO1F, MYRFL, NADK, NALCN, NANS, NBPF1, NCOA6, NCOR2, NDUFS1, NECTIN3, NEDD4, NFIC, NLRC5, NME4, NPAS2, NR1H3, NR4A1, NR6A1, NRG3, NT5DC4, NTN1, NUCKS1, NUDT3, NUP93, NYNRIN, OSBP2, PACS1, PACS2, PAFAH1B1, PARD3, PBX3, PDE10A, PDE4D, PDE9A, PELP1, PHACTR1, PHRF1, PHYKPL, PIAS4, PIDD1, PIK3AP1, PIM2, PIP5K1A, PITPNC1, PITPNM2, PKD2, PKHD1, PLEC, PLEKHA5, PLXDC1, PLXNC1, PNPLA2, PNPLA7, POLA1, POLR2H, POLR3E, PPL, PPP1R12A, PPP3CA, PRDX4, PREX1, PRKCA, PRPF8, PRR5L, PTPN4, PTPRG, QSER1, QSOX2, RAB11FIP3, RACK1, RASA3, RASAL2, RASSF2, RBFOX1, RBL1, RBM48, RCOR1, RERE, RERG, RGS9, RMI2, RNASEH2B, RNF111, RNF168, RNF19B, RNF38, RPLP1, RPS6KA1, RREB1, RUFY3, RUNX1, RXFP1, SAE1, SARDH, SBF1, SBSN, SCAP, SCN8A, SDC2, SDE2, SDK1, SDR42E2, SEPTIN1, SET, SF1, SHC3, SIM1, SLC15A3, SLC22A24, SLC23A2, SLC30A10, SLC30A7, SLC34A1, SLC37A1, SLC39A9, SLC44A2, SLC8B1, SLC9A8, SLIT2, SLMAP, SMYD3, SND1, SNTG2, SNX6, SNX8, SORCS1, SORCS2, SPNS2, SPTBN1, SRRD, SRSF2, STAC, STAG1, STK17B, STK32B, STPG2, STT3B, SUCLA2, SUCO, SYMPK, TANGO2, TAOK3, TARBP1, TBC1D12, TCF3, TDP1, TEDC1, TERF1, TEX2, TFRC, TGIF2-RAB5IF, TICAM2, TLE4, TLK1, TLL1, TMCC3, TMEM192, TMEM243, TMEM63C, TMTC1, TNFSF13B, TNPO3, TNRC18, TNRC6B, TOMM7, TONSL, TOX2, TRAF3, TRAPPC14, TRIB3, TRIM67, TRIM9, TRIP4, TRPC6, TRPC7, TRPM3, TTC7A, TTLL5, TTYH3, TUBGCP2, TXNDC11, UBAP1, UBE2G1, UBE2J1, UBE2L3, UBE2N, UBN1, UBTD2, UHRF1, UHRF2, ULK2, UNC93B1, UPF1, USP36, USP53, USP7, UST, UXS1, VAV2, VAV3, VEPH1, VPREB3, VPS13B, VRK2, WASF2, WBP1L, WDR1, WDSUB1, WFDC1, WWC3, WWP1, XKR6, XPO6, XYLT1, YAP1, ZBED4, ZBED6, ZBTB46, ZBTB7C, ZC3H3, ZCCHC10, ZFP36L1, ZFPM1, ZFPM2, ZFTRAF1, ZMIZ1, ZNF107, ZNF335, ZNF362, ZNF536, ZNF618, ZYX
